Paper: PMC7720039 (part 1 of 5)
Source: Rummagene, which extracts columns of genes from supplementary tables. Genes are given as human symbols even where the study used another organism, and not in the table's order.

Column: 13045_2020_1013_MOESM7_ESM.xlsx-Drug_Targets-Target_Protein
Caption: anticancer drugs and 4501 anticancer drugs are in phase I/II/III investigation according to DrugBank [2**7**]  Additional file 7: Table S6. Cancer drug targets related to Fig. 6 and Figure S6
Genes (1128): KRT14, MT-ND1, ALDH1B1, TH, SLC7A11, PLAUR, CRYM, GPT2, CD274, LTF, ADA, PDIA3, PCSK2, KEAP1, APEX1, INSR, TFF1, P4HB, RNASE3, IKBKB, BLVRB, CDK2, GABRA2, PRDX5, GSTO1, GLO1, HSPA8, KCNN4, FEN1, SYK, RBP3, AOC1, NFATC1, CALB2, L3HYPDH, ALDH3A1, ALAD, F3, NFKB2, COL2A1, ME2, CCS, GSS, NUCB1, NAAA, PYGB, GNMT, ABCC6, FGB, PLAT, NDUFA2, CYP17A1, NDUFS8, FXYD2, KRT8, IGFALS, PRODH, GGT1, NT5E, GLDC, HDAC3, NTRK2, S100A16, KRT2, CKM, APOA1, ATOX1, CYP4A11, PLOD1, APRT, AFG3L2, TUBB1, PARP1, RRM2, MAPT, NDUFC2, MAP2K1, RNGTT, M6PR, TOP1, HIBADH, CYBB, NNT, GSTA1, PRDX1, IMPA2, ANPEP, ALB, GP9, PLOD2, PPP2CB, S100A8, ALDOA, ATIC, COMP, MAP3K20, PSMB2, OTC, GABRA1, MTHFD2, HSD17B6, S100A9, IGFBP7, NUCB2, IDH3G, TEC, A2M, SUCLG2, ALDH1L1, NRXN1, GABBR2, LPA, CA13, PKLR, ST14, PGR, ABCB11, SLCO1B1, SLC2A1, FGF2, EPHB4, AKR1A1, ACACB, KCNQ1, ABCC2, S100A12, PCNA, HMOX2, EPRS1, SLC25A12, PANX1, GGCX, HM13, ENPEP, HBA1, C4BPA, CFI, RDH11, RENBP, GRK2, GFER, NDUFA3, AMN, ITGA2B, ADAM10, P4HA1, MMUT, PDXDC1, GSTZ1, JAK1, P2RX4, LDHB, CYB5R3, CACNB1, SLC23A1, PDK4, PDE11A, S100A6, CRYZ, PRSS2, NCS1, CBR1, TUBA4A, PDXK, NT5C2, PTGES3, SPTLC2, TUBB4B, SLC25A4, CALCRL, SLC12A7, COL1A1, SDHA, A1BG, ACADSB, CIB1, ATP6V1A, LTA4H, CYP1B1, ADI1, MCCC2, SEC14L2, UCK2, SOAT1, TBXAS1, AMD1, TOP2B, CASP1, FCGR3A, HBB, LTC4S, CD3D, SERPINE1, CRBN, HDAC1, SUCLG1, C1QBP, CPN2, P4HTM, TOP2A, GSTA2, HPD, L1CAM, TUBG1, HAPLN3, SGPL1, AKR1C3, HLCS, GLS2, SLC1A2, DHFR, CD247, ABCC1, TNNC1, DAO, B4GALT1, CUBN, MSMO1, PROZ, ACE2, CFH, ENO1, RBP1, FARSA, AKR1C2, MAPK1, EPHA2, ALDH7A1, GAMT, IL4I1, NDUFB6, LDHC, GSTM5, FDPS, SERPINC1, GGPS1, PLIN3, MAPK3, EHHADH, BHMT, SERPIND1, JCHAIN, CHD1, MT-ND2, PRKACA, NDUFB4, CASQ2, AKR1C4, NAGK, PLA2G2A, PTK2B, HSPG2, GCLM, POLE3, C8G, PIK3CA, MET, ITIH1, CLU, THBD, PNP, PSMB10, SMPD4, IARS1, JAK3, AARS1, HSPA5, SLC13A2, RXRA, GSTM1, FNTB, NDUFA13, FGF1, ADH1C, PHB2, PHGDH, LRP1, RAC1, KRT10, TARS1, ASNS, PTGS1, ATP4A, CEACAM1, ATM, TGFB1, POLB, GART, TPT1, SPTLC1, ALDH3A2, SPARC, ADCY2, MAOA, CREB1, FOLR2, GFUS, FTCD, APOE, PDE1A, CA4, AKR1B10, CDK4, ANXA3, SNAP25, CYB5R1, NDUFB5, APLP2, IDH3B, PEF1, KRT1, ALDH3B1, MB, SMPD3, CSK, ITIH2, PAM, PPIG, AS3MT, ALPP, MCFD2, SLC18A2, DNMT1, ATP5F1D, TARS2, DHRS3, PHYKPL, LCMT1, SLC12A5, SMPD1, GSTK1, HCK, TPMT, GSTM3, CASQ1, GRIA2, MGMT, ECHS1, ARAF, SLC7A1, GCSH, ADH1A, CPNE1, EARS2, PPP2CA, ABL1, SLC36A1, PGLYRP2, DPYD, HARS1, ACP1, FKBP1A, CA9, EFL1, CDK9, ESD, AGT, PPIC, NQO2, PTPRS, FARS2, TGM2, PDE5A, EGFR, ANXA4, PYCR2, GSN, LMAN1, ATP1A3, SLC7A8, SLC12A4, SLC22A8, ADH1B, CARS2, GCA, ATP1A2, HCN2, WARS1, IARS2, CA8, ACE, PKM, ASRGL1, ANXA2, NAE1, NCAN, ADH5, GLS, NARS1, OPLAH, IGFBP3, PF4, DBH, CACNB3, HPR, PAH, HSD17B8, GSTM4, GET3, QPCT, GPX7, F9, ANXA1, SDHB, JUP, NDUFB7, SDHC, HGS, NOLC1, NDUFA7, NDUFB1, COMT, SLC16A3, MTOR, ITPR1, TPK1, SRC, MTAP, PDXP, SLC19A3, SCN3B, HSD17B4, PCCA, PRKAB1, INS, SLC16A1, NDUFA6, RHOB, C1S, PAICS, GMPS, AMY2A, CA5A, ABCB1, PROS1, CYP11A1, ALOX5, RDH13, AHR, CP, MT-ND5, EEF1A1, CKMT1A, KRT7, BBOX1, CPN1, MED1, PSMB1, ATP2C1, FTL, KLKB1, PGD, PPP5C, MPO, PYCR1, NDUFA12, RRM2B, ALDH18A1, PDE2A, NADSYN1, ORM2, FBP1, NR3C1, BCHE, GRB2, CROT, MME, IDE, LIG1, TUBA1B, ALDH9A1, GCH1, PRKAR1A, MMP12, GM2A, AHSG, CAST, KIT, SULT2B1, CASP3, NDUFS4, HABP2, GRIA3, PRG2, ACP5, CYP1A2, C1R, ACY3, SMS, ENPP1, PIK3R1, CYP3A5, CPQ, HSD17B7, NDUFA8, ALDH1A3, HSD17B10, MMP7, ITGA5, GPX8, C4BPB, SRI, MMAB, MAP4, PLA2G4A, CHRM1, NAMPT, MDH2, ITGAL, TFPI, AOX1, SLC16A2, PYGL, BHMT2, TUBB3, ACSL1, NME1, RYR1, EBP, ACTN1, ITIH3, S100B, QPRT, ROCK2, TFRC, TUBA1C, SI, ATP1A1, PSMB9, SLC5A2, NDUFB3, ERBB2, UGDH, C1QB, CS, PDHB, COL3A1, GAPDH, ATP8A1, SLC3A1, LRP2, TPI1, CDK7, RAF1, SLC2A2, MGAM, C4A, MAT1A, SNCA, HLA-DRA, ACSL4, CANX, MT2A, PCYT1A, PADI3, SELENOP, DGKG, C1QA, C5, VTN, P2RY12, CA1, ERO1B, SQLE, SULT1E1, CACNA2D2, KYAT1, CKB, HADH, VCAN, IMPA1, LDHA, PDGFRB, CADPS2, OAT, CHP1, ASL, XDH, QDPR, CES1, SLC1A3, RXRB, VWF, UTRN, MAP2K2, CACNA1G, FOLR1, ACP3, P3H1, PZP, GLUL, ALDH4A1, ALOX15, PRSS1, PADI4, ABAT, SDC2, PNLIP, GAA, SLC8A1, ASPH, APOA2, GPT, CAD, F10, ACY1, YARS2, NFKBIA, CSNK2B, RELA, S100A4, DDR1, WARS2, IMPDH2, SHMT1, APAF1, ALDH1A2, MS4A1, NDUFA10, DHRS4, PRKAA1, DARS2, MAPK14, ANXA5, SLC22A11, PLEKHA1, SLC6A1, FDXR, BRAF, CPE, LSM6, FGR, AKR1D1, NDUFV1, NRP1, RBP4, MMP9, ACADS, GPX4, LYZ, OGDH, SCLY, TUBB, KYAT3, GALE, ACAT1, DCXR, NDUFS1, OGFOD1, DPEP1, SERPINA3, SLC25A10, IMPDH1, GOT2, PDCD6, SLC1A5, SERPINA6, BLVRA, CACNA2D3, AHSP, DHCR7, IVD, PSPH, SELP, HMMR, ARG2, PHYH, S100A2, OGA, ME1, KLK1, PTDSS1, PTGR2, KRT16, C4B, SERPINA5, ACOX1, AMY2B, LIPF, SLC25A20, GSK3B, DDC, GUCY1A2, HADHA, MAP1A, TRPV2, HPRT1, GP1BA, AKT1, MTR, AOC3, PON1, CAT, CPB1, FAAH, FNTA, PTGIS, KYNU, BRCC3, GPHN, GLYATL1, H6PD, C8B, SDSL, HPGD, NDUFB9, CLEC3B, CYP2D6, PLPBP, GCDH, EPX, ASGR2, GSTP1, FBN3, APOBR, CPT2, HSD17B2, NPY, MUC2, NISCH, MMP1, TXNRD1, DNPEP, GPX2, F7, SLC25A18, ACACA, S100A1, PGRMC1, MPG, ME3, PLOD3, MIF, PRKAR2B, CADPS, SEPSECS, KRT6A, CD44, FXN, PSMB8, NID1, KARS1, KRT9, ITGAV, MT3, CPB2, OXCT1, POLA2, CDK1, HAGH, EGLN1, SLC25A5, NDUFS3, DLD, AXL, ASS1, CACNA1S, EPCAM, SV2A, ABCC4, RETSAT, CDK6, PYGM, AGXT2, THNSL1, ACAD8, PADI2, TYMP, CFB, GLUD1, SLC25A6, GPX1, CMTR1, YES1, ELANE, ARL2, SLC22A6, NDUFA9, ALDH6A1, TSPO, MDH1, ACADM, DDAH2, NDUFB8, ALDH1A1, S100A7, NSDHL, CALR, TAB1, ANG, AIFM1, SERPINA1, METAP2, GABBR1, KCNQ5, RYR2, AARS2, PML, MGST3, MRC1, KCNMA1, SRPK2, PDPK1, GNG2, FOLH1, S100P, SORD, ALDH2, CA2, MAP2, STAT5B, STAB2, ITPA, F13B, PRKCA, TXNDC12, GCAT, SLC12A3, MTHFD1, FCER1G, NDUFS2, TTR, PNPO, DARS1, NDUFA1, GPX3, RDH12, NOMO1, KRT5, CTPS1, GABRB1, GCLC, DDAH1, MMP14, CTH, NECTIN4, CAMLG, KNG1, PARS2, CTSD, UBR4, SHBG, GSTM2, KHSRP, P3H3, S100A13, SLC1A4, HK1, GPD1, AKR1C1, ARG1, SLC6A11, GLA, NAGS, RPS6KA3, AASS, ESR1, SEC14L4, SRR, CKS1B, LCK, CPS1, NFKB1, ADSS2, SYTL4, CD38, BCAT1, DPP4, GLRX, GLYAT, LARS2, KCNQ2, FBN2, SREBF1, SPTBN1, PCSK1, PSAT1, APP, PRKCD, PRKDC, CACNA2D1, F5, PIPOX, ROCK1, FDX1, HPGDS, NDUFS6, SFRP4, VAMP2, SLCO1B3, PRKCB, AKR1B1, SLC25A22, FADS2, IDH3A, FCN3, AR, SLC13A3, DLG4, HSF1, LIG3, HABP4, PDE1B, RRM1, CXCR4, CHUK, MAOB, NDUFV2, NDUFS5, ORM1, COXFA4, ICAM1, SERPINF2, ITIH4, CYP3A4, APLP1, RDH14, TMLHE, FASN, ADH4, SLC25A15, TUBA3C, SCARB1, PSMB5, CD4, NARS2, GAD2, GLUD2, SULT2A1, LDLR, FYN, HSP90AA1, SUCLA2, GATB, RPSA, VARS1, CPT1A, FLT1, APCS, MAT2A, HSD11B1, ETFDH, AHCY, APOD, HDAC2, ADH7, CD33, RGN, PYCR3, NDUFB10, BCAT2, VKORC1L1, C8A, MGST1, MGP, PCCB, NAGLU, VKORC1, HDAC6, PPIH, ACSS2, NDUFS7, HINT1, CHIT1, GOT1, AADAT, VCAM1, DHODH, CYP3A7, MTTP, MYLK2, MT-ND4, VDAC1, HMOX1, NOS3, TAT, HAL, B4GALT4, HLA-DQB1, CDH5, FARSB, MMP10, NDUFAB1, ADK, SEMG1, ALDH5A1, TF, SLC25A13, DLAT, NDUFV3, CLEC14A, PDE4D, SLC38A3, TUFM, PROC, SLC12A2, MCCC1, RFK, CA12, LARS1, ASPG, SOD1, PLD1, CARS1, CRAT, BAAT, PC, DGKA, TFF2, ITGB3, APOA4, CSTB, SERPINB2, RNASE1, KLK3, GABRG2, FN1, ADSS1, IDO1, LCT, PPIB, CAPS, GATM, NDUFB2, FGG, TPO, PTPN4, F11, VAMP1, NFS1, HAPLN1, SERPINB9, DDX39B, FCGR2A, F13A1, NNMT, LYN, CSNK2A1, PECR, SIGMAR1, PLG, TYMS, PPIA, GPRC5A, PTPN1, MT-ATP6, PDE4B, SLC32A1, DSP, SLC9A1, ELN, PRKAB2, TRPM4, SLC6A2, UGT1A9, GRIN1, NDUFA5, YARS1, PPIF, AQP1, HSD11B2, CMPK1, FGA, SLC12A1, GANAB, TNNC2, BDH1, ATP6V1B2, ALOX5AP, GSTT1, ITGB1, SLC22A12, SERPINA4, DCK, SHMT2, KCNA2, ASPA, PLAU, F2, PPAT, APOL1, PLA2G1B, CALM1, SCN2A, AMT, FRK, SLCO2B1, POR, PRDX6, MT-CO1, BCL2, RPL3, NQO1, CA5B, TUBA8, NDUFA11, ACSS1, MMP2, EEF2, IGF2R, C3, ACSL3, MOCOS, SDS, GJA1, TUBB4A, SERPINB6, GSR, CKMT2, PPP1CC, MMP8, COL1A2, IL1RN, MMAA, GSTA4, FTH1, MGST2, C1QC, P4HA2, BCR, CA3, AGXT, CAMK2G, PDHA1, F12, PROCR, PFAS, PTPRE

Column: 13045_2020_1013_MOESM7_ESM.xlsx-Up_Regulated_Drug_Targets-Protein
Caption: anticancer drugs and 4501 anticancer drugs are in phase I/II/III investigation according to DrugBank [2**7**]  Additional file 7: Table S6. Cancer drug targets related to Fig. 6 and Figure S6
Genes (460): JAK3, DCK, ATP2C1, ICAM1, TGM2, CXCR4, ALOX5, CDK4, PLOD3, PSMB8, PLOD2, FCER1G, MT-ND1, GART, RNASE3, S100A16, ADSS2, PKLR, UCK2, SPTLC1, ITIH4, ITIH1, PSMB10, ITGA5, SLC18A2, OAT, MTOR, IMPA1, CYBB, PAM, PCNA, KYNU, MT-CO1, ATP6V1B2, BRAF, GPD1, APOL1, OGA, ANXA2, EFL1, PROS1, TRPV2, GCA, APOBR, NECTIN4, YARS1, LYN, GCAT, CA9, SLC12A5, IGFBP7, P2RX4, NDUFB6, THNSL1, CPN2, MMUT, NME1, TXNDC12, TAB1, ACOX1, DHCR7, JUP, FADS2, FGR, SLC16A1, FN1, SFRP4, IVD, IMPDH1, STAT5B, ASS1, MAPK14, PGD, ITGAV, EGFR, SEC14L2, NDUFS7, SLC25A15, MMAA, MGMT, NFKB2, LIG1, DDC, P3H3, SGPL1, TUBG1, GATB, CROT, ACADM, TRPM4, IDE, DARS1, LCT, IKBKB, NDUFB9, SLC9A1, PADI4, NOMO1, DARS2, ACY1, IDH3G, ALDH3B1, C1QA, SLC25A13, ADI1, GAMT, GSTM4, MT-ND2, PLAU, SLC19A3, S100A13, CALB2, SEPSECS, NCS1, MCCC1, BRCC3, HMOX1, ANXA1, PDPK1, ARG1, NFS1, IL4I1, AR, CS, GLS, MGAM, KEAP1, CA12, S100A7, COMP, ITPA, FLT1, PDGFRB, NDUFA1, ETFDH, ALPP, GCH1, GGPS1, KCNQ2, SDSL, SPTLC2, F3, TARS2, GRB2, EEF2, BCR, P4HTM, PDXDC1, CPT1A, CRBN, IGFBP3, PTGES3, GPT2, AHCY, RENBP, S100A4, ABCC1, GFUS, IGF2R, VCAN, HPR, SOAT1, F2, GPRC5A, PLAUR, PYGM, HDAC6, SERPINB2, PTPRS, PRKDC, RNGTT, RXRA, PAICS, CPT2, SPARC, PTK2B, MAP2, RYR1, HDAC3, P4HB, S100P, F7, F5, NNMT, NDUFA13, PHB2, PYCR2, TOP1, SMPD4, C1R, PDE5A, CPNE1, MAPK1, CASP3, SULT2B1, CAD, ERO1B, KRT6A, CFH, ACSL3, NDUFA3, PLIN3, P4HA2, PARP1, SLC25A18, TYMP, RXRB, HPGD, KCNN4, P3H1, S100A2, POLB, AIFM1, ACSS1, INSR, LDHA, ABAT, FCN3, ENPP1, DPEP1, NR3C1, DLG4, GJA1, HLCS, BDH1, MGP, ANXA4, PCYT1A, B4GALT1, UGDH, EHHADH, AHR, CDH5, CSNK2A1, OTC, RRM2B, TGFB1, SERPINE1, EEF1A1, ERBB2, SRC, MAP2K2, VKORC1, M6PR, NSDHL, NDUFV3, GSTZ1, KRT14, CMPK1, SDC2, ATP1A2, GATM, NDUFA9, HM13, PLA2G4A, C4A, ABL1, TMLHE, CYP3A7, YARS2, FASN, NDUFA12, EBP, CTH, CA5B, OPLAH, NDUFB5, CALCRL, TARS1, ACAD8, PROCR, FOLR1, ACSL4, GSTK1, LTF, MCCC2, JAK1, DPP4, PDCD6, SLC25A22, CP, HCK, C3, HSD17B10, CMTR1, ACADSB, ADA, CHRM1, VARS1, HDAC1, CAMLG, RRM2, CREB1, ASRGL1, EPHB4, DGKA, PTDSS1, ALOX15, F13B, A2M, ARL2, SIGMAR1, GPX8, RPS6KA3, GGCX, PROZ, CKMT2, POLA2, ALDH1B1, SLC16A3, APP, NFKBIA, MTTP, SLC1A3, GPHN, NDUFA6, NDUFC2, CIB1, LIG3, S100A12, GSK3B, ALDH5A1, B4GALT4, VCAM1, GLA, NADSYN1, CHD1, IL1RN, FCGR3A, ITGA2B, OXCT1, DHFR, S100A9, NAAA, ATM, HSP90AA1, SLC25A6, FAAH, NDUFB3, ITGAL, CSK, NNT, CADPS, SRPK2, CYP1B1, PADI2, ASNS, ENPEP, PYCR1, HAPLN3, NOLC1, TFRC, PSAT1, AADAT, OGFOD1, SLC25A10, GPX7, MET, PKM, TPK1, PSPH, HLA-DQB1, HMOX2, PANX1, FEN1, PRKAA1, CKMT1A, GCLC, P4HA1, FTCD, LCK, CA13, PTPN4, MGST2, KRT16, GABRA2, LSM6, PRKCD, PPAT, POLE3, IMPA2, SCLY, CD33, AOC1, VKORC1L1, PIK3R1, KRT8, BCL2, CYP3A4, SLC25A5, VDAC1, SLC7A1, GLYATL1, CDK2, PTPRE, SMPD1, SHMT2, PTGS1, S100B, CARS2, PML, PLOD1, ABCB11, HSD11B2, PRKAB2, RRM1, NARS2, FXN, YES1, KRT5, FCGR2A, NCAN, FBP1, ITIH3, GRIA2, NOS3, RHOB, LMAN1, DSP, PNPO, TUFM, TYMS, EARS2, KLK3, HSD17B7, LIPF, BCAT2, ALDOA, TUBB, CTPS1, FARSB, PLD1, MGST1, MDH2, CYP11A1, HSPA5, DNMT1, SCARB1, CAMK2G, CD38, TOP2B, MSMO1, DDX39B, CAPS, AGXT, PCCB, MMP9, NARS1, DHRS3, SYTL4, GMPS, CKS1B, HSD17B4, TFPI, ACP5, KYAT3, HSD17B2, CARS1, BBOX1, ITIH2

Column: 13045_2020_1013_MOESM7_ESM.xlsx-CT_Antigens-Protein
Caption: anticancer drugs and 4501 anticancer drugs are in phase I/II/III investigation according to DrugBank [2**7**]  Additional file 7: Table S6. Cancer drug targets related to Fig. 6 and Figure S6
Genes (21): PAGE4, CEP290, ATAD2, SPAG9, ARX, DDX43, AKAP4, CTNNA2, TDRD6, BLTP2, TMEFF2, MAGEA4, PBK, SEMG1, IGSF11, DDX53, LDHC, ACTL8, ARMC3, CT45A6, SPAG1

Column: 13045_2020_1013_MOESM6_ESM.xlsx-Cancer_Associated_Unique-Protein
Caption: test adjusted p < 0.05 in each cancer type is summarized in Additional file **6**  Additional file 6: Table S5. Cancer-associated proteins related to Fig. 4, Fig. 5, Figure S4, and Figure S5
Genes (1815): COPS6, RNH1, TMEM205, GPRIN1, EIF4G3, PSMB6, RPS26, NCAPH, CST3, LACTB2, PLEKHA6, RHOF, ORMDL2, HCK, AASS, IER5, MBOAT7, LGMN, WDR7, GMPR, SRSF4, NT5C, ATG5, NSDHL, SDR16C5, CNBP, TOLLIP, RAB9A, NECTIN2, SCYL1, TBC1D10A, HMCN1, RAB1A, DHRS1, UFC1, RALY, AXL, COPS4, PRODH, CCNY, WBP2, KIF21A, ADSS2, CHCHD6, TFF1, MSLN, THEMIS, LSM3, GNG3, ZNF687, STK24, MPST, CTNNA1, PLEKHA1, PLXNB1, PAK4, THBS1, TSLIG3B, NEO1, XRCC6, SRGAP2, CGN, XPNPEP2, GALE, AKR1C4, RPS6, CHD8, TAF15, NUDT12, GFER, IKZF1, STK26, SERPINA10, N4BP3, MYH2, RAB12, MLPH, USP9X, CYCS, KIF5B, PDLIM1, CHTOP, CTRC, HLA-DRB3, REPS2, VPS13D, NIBAN1, EXD2, CUX1, UPF1, C14orf93, CKAP5, KLHL22, RP2, RRP1, DAAM1, FBXO7, ERLEC1, CASP3, TXNIP, DNAJC17, GYG1, NECAP1, SLC5A1, RPL38, RCN1, PLIN4, CREBBP, PSAP, CASKIN1, VPS33B, TRARG1, PDE2A, CCDC180, PPFIBP1, GALM, F5, SMAD4, FCRL5, XPC, MAGEA4, IL16, KRT10, GOLGA3, GID8, THOC6, BANF1, CA5A, DHRS7, RICTOR, IGFBP3, DCTN4, AGR3, SCAMP2, TFAP2D, TXNDC12, SH3GLB2, ACTL8, PI3, MTURN, CTPS2, NCSTN, SF3B6, MYCBP2, BKGD, ARSA, TRA2B, HLA-DRB1, CLCC1, TBCEL, LPIN1, ARHGEF6, ARHGDIB, CSNK2B, STK38L, PACSIN1, SFXN3, TRIM3, VTI1A, DGLUCY, EIF3K, PDRG1, EIF2B4, SEC16A, NCDN, USP7, CPXM2, CUL7, ARAP3, PGM3, DOCK9, TOX4, FOLH1, DCAF8, NRBP1, LIN7C, ANKFY1, MNDA, MBOAT2, PPM1A, KLK1, CARMIL2, VASP, DDX46, PTBP1, TIMM13, MYH14, LAMTOR1, MYO1E, CSNK1A1, DMAP1, TMPO, PRCP, PITHD1, CHAMP1, STING1, H2AX, SUB1, TWF1, RAP2C, ITIH1, PCBP4, SCRN3, CRYAA, DHRS3, DDX54, TBC1D2, GPS1, HDHD2, MYDGF, SLC1A3, XPR1, CTSL, RPP25, AKAP13, APOC2, TJP3, HEBP2, PPFIA2, PRKACG, LMAN2, SLC2A13, MYL3, FUCA1, MAN1C1, HLA-DQA1, CADPS2, SLC44A1, PPA1, KPNA6, TOMM5, GFRA1, TGM3, EXOC4, DNAJB2, BCLAF1, TMED9, UQCR11, SERPINB1, TPRN, SEMA4D, MEMO1, ZW10, CNOT12, UGGT1, PRXL2B, GMPPB, DDX43, PCLO, LILRB3, HOPX, RASA3, CADPS, HEG1, GAK, SRC, RPL28, RNF213, RPS6KA4, PLEKHF1, NARS1, HDAC1, PTPRE, STAT3, FDXR, AP3S1, TRIM32, ENDOD1, ANXA8L1, ACBD7, DPM1, ME1, OVGP1, HEXB, HLA-B, PKP4, WDR1, SNAPIN, STUB1, GPR108, RPL3L, NUP93, GSTT2B, DYNLT1, TSG101, CEP170B, GPR37L1, TENT4B, PHKG1, DEFA1, SDC4, CEACAM5, MYRIP, PARD6B, AARSD1, EPHB4, SPOCD1, TSPAN13, SUMO3, ITM2C, RAB6A, APEX1, ALOX15B, PHC2, UBE2G2, PCIF1, CPE, RBM23, PDZK1, TXNDC17, TECR, CSRP3, VPS33A, GYS1, IWS1, ASCC2, ACYP2, EVI2B, GFUS, CRYBA1, UACA, PREP, NDRG1, VPS4A, ZMYND8, CUL4A, TSPAN6, EPN1, RPS3, ICA1, STT3B, SRSF10, DEGS1, CDIPT, SMARCC2, NGLY1, ROCK2, RYBP, C1R, NRAP, HLA-DRB5, SNRPE, FETUB, LUZP1, RAB8A, MZT2B, CCDC47, PDS5A, BAX, NCLN, SPON2, PACSIN3, SMIM22, FGFBP1, HAO1, DNAAF2, ZC2HC1A, VDAC2, GDF15, APPL2, SSC5D, RGS19, HAPLN1, MAP2K2, MFN2, TMEM87B, YKT6, IFIT1, VPS28, AGFG1, SMC2, ALKBH8, LPCAT2, PSMC4, SEC23A, HMGN2, NFKB1, ZNRD2, PHKA1, PDGFA, CRACDL, MXRA5, GNB2, ATP13A1, CDC42BPA, POGZ, RTN4IP1, EFHD2, PHB1, SAC3D1, SMS, CRK, FOXO3, SERPINA4, ZFYVE16, NOL3, IQSEC1, TRIT1, SVEP1, CREG1, NLGN4X, ECI1, LRRC40, FAM171B, ATL2, NDRG3, GBF1, ADAR, PRKACB, IDH1, HVCN1, MBNL1, SULT2B1, CDK5RAP3, SYNPR, RBM12B, SARM1, AMER2, GRK2, LSM7, SACM1L, SDK1, SCARB1, NEFL, CPXM1, CD248, TRIM4, HNRNPUL2, GPX2, CELA3A, PHYKPL, EMC7, RAB43, NUDT14, CSRP2, MYO5C, PDPR, ELOVL1, TUBGCP2, FMNL1, PAIP1, ROCK1, G6PD, MOCS3, OSBPL6, RAB27A, BRAP, EFNB2, PECR, STXBP2, WDR5, ABCA8, HSPA2, DNMBP, PYGB, GPHRA, TNNC2, MGAM2, SNX15, KCMF1, TKFC, SLC2A3, BST1, ZC3HC1, MTDH, DPPA4, PITPNA, AAMP, DTYMK, UBN1, TUBG1, RPS9, TMEM167A, LOC102724594, RPL27, SYNCRIP, HAPLN3, TTC5, SEMA3C, ITGAM, FBH1, NRXN3, RMDN2, NAA50, GMIP, CHMP4B, SEMA7A, SPATA2, AKR1A1, PLIN3, PMM2, COMMD4, FBXL20, GALK2, TRAPPC8, CARMIL1, S100P, LUC7L, DPM3, MYOM2, PIK3R1, MFAP2, SMPD4, VCP, TMEM65, MCC, H2AC21, CLIP2, TMX1, SRP54, FRK, COPB1, ALDH5A1, AGO2, STOML2, CBL, MACROD1, PDHX, DOLPP1, YWHAZ, INPP5B, ERBIN, CYP1B1, LOC102724971, PPM1L, IGSF8, SFPQ, TIPE2, RAP1GDS1, DAB2, TBC1D5, VCPIP1, ARPP19, USO1, JAGN1, CRELD1, PLSCR1, CDC50A, RAB35, RHOG, NUDC, OXR1, CGGBP1, DNMT3A, ABR, FAS, KHDC4, GPSM1, CD209, DCTD, TMX2, SEPTIN3, FST, RPS18, PDLIM5, SNX9, YBX3, RPSA, EPG5, WLS, RECQL, CORO1B, OSBP2, FHIT, IFT25, DGKB, CISD1, GRIPAP1, GZMA, QPCT, PRRX1, VAC14, GLYR1, COMMD3, SIGLEC16, ACYP1, ETHE1, ARAP1, HIKESHI, TMEM245, PRPF31, ATP6V1F, SMAP2, CCL14, SLC12A4, GFAP, DOP1B, ANXA4, THOC2, CAPNS1, HLA-C, TXNRD1, KIFC1, OASL, ARPC5, PTP4A1, UBR3, CCDC92, THOC1, UBQLN2, PTPRF, TMX3, PPHLN1, NUP107, ALDH3A1, SEC11C, MINDY3, XRCC5, PFDN1, NSD3, TOR3A, COPZ1, RPS3A, ISG20, PFN1, API5, STAT6, LYRM7, ARMC3, SEPTIN8, DDX19A, NSF, STARD3, EPM2AIP1, AP3B1, SP100, AASDHPPT, GHDC, EMC4, DDX1, BASP1, HSP90AA1, TBC1D2B, EFL1, SLC1A5, JAG1, CYFIP1, H6PD, PPP2R5A, CLEC2L, SMARCC1, EMC1, SNW1, WBP11, CASK, VPS8, TNN, C2CD4C, SCD5, MAP1A, PUDP, MDP1, EPHA4, ANKMY2, ATP5IF1, CDK18, EPDR1, PLEKHA5, CCDC61, CARS1, EFEMP2, ARMC9, NTAN1, AHSA1, CYP51A1, PRG4, NUP35, ALPK3, KPNA1, LIMK2, SCARB2, CLEC16A, DLG2, MDK, LCT, CTBP1, RPL36A, CDK7, SEC31A, CHIT1, EXOC5, RANBP1, LYZ, CNP, BRIX1, CRTC2, SELENOT, KRT78, SLIT2, CSTF3, SDF2L1, CCT7, PRKAA2, TAPBP, TFF2, SET, EIF3L, BAG5, CSTB, DNPEP, WDFY4, SLK, NFU1, IFT27, LRRC20, CDK5, IKBKB, WNK1, NDE1, SAA2, PGC, PNPT1, IVL, FAM91A1, FOLR2, ADGRB1, TAGLN3, SHMT1, PGAM1, PRRC1, SNRPD1, XPO1, RAB3IP, CXCL12, ENTPD3, DHCR24, MAP3K5, HEXA, TSPAN15, COPS7A, MYD88, USP9Y, SP3, PDS5B, STAM2, AP1B1, HNRNPH1, CHMP1B, RASGRF2, DOCK2, CD48, GSPT2, PGRMC2, DDR1, F11R, SFT2D3, FBXO22, TMEM11, TBC1D9B, RBM25, CTNNBL1, SEPTIN11, CYBA, SUN1, ELP3, TRAPPC2, UBA5, SEPSECS, TSTD1, PIGS, HDGFL3, MRPS18B, ATP6V1G1, IGFBP5, ALG1, LGALS7, NFATC1, ORMDL3, PSMB10, GCLC, SCPEP1, DNAJC2, RBM3, RAB31, MOGS, ACSBG1, SYNE1, SF3B3, SHROOM3, COLEC11, CCDC88A, JAK1, HNRNPK, CNTNAP1, IKBKG, SLPI, RNASE4, NUP160, MYH15, CCDC22, BRK1, LY6D, CUL5, WDR17, HSDL1, TUBB1, EFTUD2, TMEM132A, DHRS4, SPRR2A, KIF23, APP, TAPBPL, FLYWCH2, RETREG3, LRATD2, KHDRBS3, COG2, PPT1, RABL6, TEX10, ZNF503, EVI5L, TRAPPC2L, SERPINI1, DCTN2, NAT1, SASH1, ATP6V1B1, SRPX2, VPS4B, STX17, ARIH1, ALPL, PIP, GIMAP7, PLSCR3, QPRT, NAP1L4, TBC1D23, PHF2, CTSS, RPS25, UBXN4, PZP, NUP85, PLCD3, RANBP10, C8A, FBXO41, SON, NTPCR, SULF2, DRG2, UGT1A8, VSIG4, MGAT4B, SPOCK2, SGTA, UNC45A, KDSR, SLC25A3, ITGB1BP2, PDYN, SNRNP40, IGFBP7, GNA13, ARID3A, EFCAB14, DSP, AP3B2, COL5A1, ATP2C1, SELENOF, KDM1A, BAG1, RARS1, CCDC6, CDKN2AIP, PROS1, GUCY1A2, LSM6, EHBP1, ANP32B, BAAT, CNPY2, POLR2B, PSMB5, UBXN1, TIMP3, LSM14A, NEMF, NFIX, MYO5A, ILF2, RMDN1, SREBF1, PLXNA4, ANAPC4, RPL29, TMOD2, PNCK, ARG2, ALOX5AP, CUTC, MAPK14, RNF181, PPP2R5B, EIF3B, DHRS9, KIAA0513, HLA-F, RNASEL, VPS11, HNRNPA0, CHAF1B, IFIT5, TMSB4X, DHX40, MRI1, TYROBP, DECR2, STC1, COPS7B, PTPRA, RPL5, ITPA, PLEK, PLXDC2, HMGB1, RTCA, ILF3, INTS8, CNPY3, SNRNP200, SULT1B1, MTMR1, TSLIG1, DCPH1, SPOCK1, RABGGTB, ITIH3, DIAPH2, AHR, CHURC1, FXR1, CHP1, MTMR2, RNF31, DHRS2, PIK3C2A, CD5L, RETN, MBD3, MADD, AHNAK2, CTSK, PARK7, RUVBL2, OSBPL8, RUSF1, MAPKAPK2, SCAI, RRAGB, ADRM1, RAB27B, TMEM33, COG7, COA6, ITGAL, ELAVL1, CD9, CLIC1, PTN, SRR, NT5DC3, AGAP3, DNAJB9, NSD2, NCAM2, SERPINF1, MTOR, JPH2, ALG10, PEBP4, ANKRD44, MAPRE2, ARF5, KHDRBS1, VPS26C, CCT2, EPPK1, PPM1G, TRIP11, PGM2L1, CIT, ZFP36L2, PTGES, LIMA1, TCEA1, TIAL1, MCU, SEC22A, ME2, ERG28, RPL26, CEL, CIP2A, TP53BP1, CRNN, RING1, PARP9, PDCD11, GSTP1, SNX27, YWHAH, PKHD1L1, MYO1A, MTCH1, GOT2, TFG, SNRPC, GTPBP1, TIPRL, KIF27, IARS2, CREB1, GP2, PTGES3, TNK1, DBI, TRMT112, ARSB, UBE2K, DYNC1LI2, NFIA, SESTD1, CUL2, DCUN1D1, SAMHD1, CSNK2A2, MOB1B, GRIA2, RBM12, EIF2B5, SEC62, TAX1BP3, ARHGAP35, CLC, DAD1, HBG1, MCFD2, MUC12, YIPF5, BRI3BP, PITPNB, TIMP2, INPP4B, ATP1B1, NFIB, SRM, YAP1, CCT8, CHST3, CCDC50, ITGBL1, SLC9A6, TSR2, TAF1, ARHGEF12, CCT6A, APOA4, CUL4B, DTX3, INPPL1, UMAD1, LACTB, TRAPPC3, MAZ, RHOB, CYC1, LAP3, OAF, FCN2, TUBB4B, SLC9A1, GGT7, NOMO2, YES1, GSTT1, EPHA7, OPTN, CD14, MYCBP, TEX12, UBR4, AGPAT1, ITGB3, PSMD14, KIAA0586, UGDH, IRF2BPL, NVL, ORC3, GFY, P4HTM, MYPN, RNF13, PDCD4, STX12, PAXBP1, TPST2, DMXL1, PTPRK, GALC, PAG1, INPP4A, PJA2, SNRPA1, PDK3, GRN, EIF5, PANK4, CAMP, HKDC1, ARHGAP30, PPP6R3, SAFB, HDHD3, ERCC5, TIMM17B, CAPZA2, IL1RN, ZNF207, MYOM1, ACP6, DUS3L, CNDP2, LSS, RAB3B, KALRN, RPN1, THY1, RRM2, RPS7, TRIM72, C8orf33, ERGIC2, AGFG2, NFKBIA, FKBP2, KRT79, SBF1, ADA2, EIF3E, PGD, ADK, GKN1, JCHAIN, LAMC3, SLC35A3, PTMA, STX1A, C1QBP, CLCA1, SLTM, CSNK1D, GNG5, NMNAT3, EXOSC2, FAM3A, UROS, KIF2A, PLS3, IDUA, DDX39B, HSPA1A, TKT, SLFN11, RAB22A, IL1RAP, SPRR3, PRDX5, FOSL2, C1QA, ARPC1B, EIF4B, CCL18, PLCB2, EEF2, CD44, TOP2B, EIF2B3, PPFIA3, C6orf132, MYO15B, NUDT5, C2, SNX18, NXF1, MYG1, PRPF39, C7orf57, FHIP2B, TUBB2A, KLHL41, USP13, RUNDC3A, UBXN6, PPP4C, MTRES1, FAM114A2, CEPT1, CCS, MYBPH, POTEI, CYB5B, PLCB4, STAT5A, IFT57, ARMC1, IRGQ, NSUN6, CCT3, ECE1, GNAS, TRADD, ACAA1, GAPVD1, HNRNPDL, SEC22B, MYOT, RALA, ALG9, GET3, IDH3A, DOCK5, PPIE, CLCA2, FKBP14, PIK3CA, GLUD2, AKR1B1, ABRAXAS2, XPNPEP1, SF3A1, AGPAT3, NUBP2, DCTN3, TBC1D15, CD70, AK6, SEC24A, AFAP1, DCLK2, SF3B4, THBS4, LBH, NUP62, ALDH1A3, HNRNPA2B1, RAD23A, ATMIN, SEPHS2, TTC17, GP1BA, BRD3, FAM107B, TPST1, WASHC3, CCDC141, DPY30, PHF6, CCT4, HSPA4L, OTULINL, ZDHHC5, ARL15, PDE12, WNT11, HECTD1, AIMP2, SMARCA2, PLEKHF2, EPB41, CD274, TMEM126A, TC2N, TBC1D24, FGD3, CYP3A5, PROC, XIAP, OSGEP, MYH3, GDA, CAB39L, BICRAL, STX10, PGK2, KRT9, RASA4, CHID1, RPA3, IGSF3, SH3D19, NUTF2, TRAM1, MYOM3, RNASEH2A, ARMCX1, RUNX2, AHSP, SPCS1, CAPN8, ORC5, TRIM26, IMPA1, TEP1, COPB2, NQO1, CPB1, MCM7, PRR36, CTIF, TBCB, SNRPD3, CTNNA2, RAB34, LRRC4B, FNDC1, ELANE, PABPC3, MGST2, NOVA2, GRAP2, MPO, TRAPPC9, GPX4, ABCC1, LUC7L2, VRK1, SLFN5, SNF8, ENG, LAMP1, MESD, POLR2C, HMGN5, UBA6, RPS16, GNB3, MTSS2, DPYSL4, LFNG, TECPR1, PIPOX, STIP1, RAB6C, PPP1R18, SMYD1, ARID4B, VNN2, SDCBP, GOLGA8O, CPVL, NKRF, CA8, FUS, DDX39A, RBMX, DYNC1LI1, CELA2B, SMC1A, HDGFL2, RPS14, NLN, SPAG1, USP14, SEPTIN9, ATP8B1, DHODH, SGSH, COL4A4, UBAC1, KRT3, NOTCH1, PXK, SOWAHC, ERN1, UBL4A, DKK3, M6PR, ENO2, FCHO1, QTRT1, CSTF2T, SYT12, MARVELD3, CD82, EXOC1, NT5E, TRIM47, ESYT1, COL5A2, EIF1AX, CPM, AKNA, MSN, ATP1A3, DDOST, DDX59, TCP1, STAU1, CD38, MARCKS, MBNL2, SBSN, PHKG2, SYNGR1, PAK2, ANKRD13A, EEFSEC, ATP6V1A, NAXD, ATL3, RAI14, KRT6C, RPL17, ATP5F1E, GOLIM4, AVEN, MAP2K6, PLPBP, ABRACL, GIT2, MAP2K4, NRAS, PDCD6, NPC1, AMER3, CHMP5, CD3D, FOXP4, EDC4, MRPL19, BCL2L15, RPS6KA3, SQSTM1, SDF2, PTMS, RBP3, TSFM, SPRR2F, TARDBP, TINAG, CMAS, ADPRHL1, EIPR1, SENP3, TUBA3C, HTATSF1, ZNF629, SERPINA3, MAP2K7, RBBP9, AKR1C3, SMG6, NTM, YTHDF3, CPN1, NME3, MYL11, XTBD1, MAPK1, BCAR1, NXN, FTH1, PIP4K2A, SPRR2D, CSDE1, PADI3, MOCS2, CFP, RPS4Y1, LIN7A, AHCYL2, UPK3BL1, FARP1, BABAM2, TTC9C, CENPV, DNTTIP1, ACTBL2, NECAP2, MMP2, FMNL2, CERS2, CHMP2A, WDR62, FSAF1, PADI2, HAPLN2, ZGPAT, DST, SOS1, SKA2, NUP54, SELL, PPP1R12C, LAMA1, ABHD12, SHTN1, TCEAL5, SERPINB4, HLA-A, HK1, ATP1A1, MTAP, CORO6, PSMB8, ERH, KIRREL1, GPBP1, PSMD5, CYRIA, MINPP1, ARHGAP17, PNO1, NAGA, CAMLG, ABCD1, ING3, NAA15, PCYT2, SH3BGR, PPP5C, PWP2, AARS2, BMP1, AKT2, THRAP3, SLC6A17, GSPT1, SMG1, MUC5B, PRKAR1A, MAPK10, CAMK2D, RAB4B, MYH7, EXOSC1, SLC67A1, MAN2C1, SYF2, IGSF11, MIMS1, UBE2I, UGP2, KRAS, MRPL12, RPL4, MLC1, CCDC18, GRB2, ACOX3, NUP98, PRKAR1B, TBXAS1, CHMP6, GALK1, GALT, DUS2, CAB39, DOK2, IRGC, VIRMA, ANKRD50, LRP2, CCDC85C, SOX9, GLRX5, TM9SF2, SERPINB7, TCEA3, APOF, ARFGAP2, OSBP, HCLS1, PMPCB, ALG5, SAR1B, SRRM2, GP9, AGAP1, MT2A, MS4A1, GORASP1, ANKS1B, PTPRC, RNASE2, RNPS1, ITGAV, CALR, MSI1, SPART, PON3, NCK2, SLC5A3, MED16, EMC8, TSC1, MVP, DDHD2, ARNT, CT45A6, LAMTOR5, YWHAG, CCDC136, CTNND2, TSPAN31, DNAJC7, TMCO4, USF1, CDC40, C2CD2L, TCAF2, SMARCD2, HTRA1, CTSF, G6PC3, ASGR1, RPLP0, CLPP, FADD, PTGES2, RAB2B, HRAS, VKORC1L1, SAFB2, PICK1, DNAJA3, NUP210, RPS6KA1, CHD4, CAST, AAMDC, UBE3A, MRPL33, SLC17A7, S100A1, FAM114A1, CKAP2, ANG, SMG8, TMEM120A, CD33, PHIP, SLC4A7, POU2F1, MEGF6, RPS24, UBE4A, TNNI2, TMT1B, VTN, NKX2-5, PRKCD, MANBA, CMPK2, SH2D4A, CAMK1, AMY2B, PMPCA, ARHGAP1, IFI16, RUFY1, IDE, USP25, KNL1, PRKCE, DDX42, PGAP1, TGFB3, COMMD10, RPS20, HNRNPR, VAMP7, PLCG2, LNPK, COG4, TOR1AIP2, HLA-DPB1, RPL21, CCDC40, DHRS7B, GLUL, IKZF3, PSMD12, TMED4, NCOA5, VPS52, SERPINB3, DOCK7, MAPK8IP3, PARP14, VPS45, PRPH, SAP130, ACSL6, COX17, PIR, PRKAR2A, POFUT1, AEBP1, PRKAA1, EGFL7, HNRNPU, BCAP29, XPO7, ETF1, SLC38A12, SLC16A1, LMAN2L, TSLIG3A, TMEM41A, COMMD2, SSR3, SEC63, RHOA, TMEM263, UMOD, PLCB3, PTK2, GATC, GSKIP, HBG2, TAOK1, PHGDH, JPT2, MACO1, RABL3, HIP1R, DNAJC6, EOGT, SF3B1, APMAP, NAPRT, PPP6R2, CST4, RDH14, LMNB2, MYH10, GCA, H2AC20, RIPOR1, ANK3, CWC27, ALPP, CTBP2, PNMA3, COL1A1, TIMM29, DNM1L, CYP2S1, ATP2A1, PI15, MRPS5, NUDT21, UFSP2, SEL1L, SH3GL1, CIAO2B, POLDIP3, AP1G1, DFFA, C5, VDAC3, TPMT, ALG2, ELMO1, NPDC1, PLCB1, AKT1, ARFIP1, BLOC1S4, DNAJC12, CAMK4, ACAD8, ELAVL4, SNPH, HBZ, FILIP1L, COMMD6, TANC2, CALM1, MATR3, ENO3, ARHGEF37, DHCR7, AGO1, PLPP6, TFAM, TJP2, PSG9, KBTBD11, CCDC88B, NRM, ZNF549, MFF, TBL2, MRC2, LTF, TTC1, ATP2B2, SCIN, RETREG2, TGM1, AMN1, GRK5, CTNNAL1, LAMB3, TTC39A, KLHL40, HECTD4
